Source: Rummagene, which extracts columns of genes from supplementary tables. Genes are given as human symbols even where the study used another organism, and not in the table's order.

Genes (255): RUBCNL PRXL2A TREML2 NCF2 ADAMTS10 NUTM2G KIAA1755 ATP2B3 NEIL3 CENPE UCN2 CDS1 PTPN3 AGT CCNB3 RGS18 BMP2K CASR TAFA3 SDCBP2 UNC5C ZFYVE28 HERC5 VCX3A VCX LIPE GAPT RUNX2 SLC40A1 SNX25 GPR84 HTRA4 EVA1B CREB5 PLCD1 GPRIN3 BANK1 RENBP MCUB SPACDR ICAM3 CLEC4D ACTRT3 IL18R1 STAG3 SRPX KIF16B HOXC8 EPB41L4B TLR1 DDX60L MUC19 PGCKA1 IL18RAP TBC1D1 P3H3 UPB1 HAL CXCL2 CFAP97 SPTB HPD KCNE1 ANKRD55 GATA3 SEC24D SULT1B1 PALLD MAPK10 RWDD4 ANK2 ARHGAP24 LONRF2 FGFR3 CPXM1 PKD2 PRKACB FAM131B TET2 LGR4 FJX1 C1orf54 CAMK2N1 TMEM156 SLC9B1 TPBG RTN1 NME1-NME2 DNAAF3 FCRL6 IGLL1 ADAM12 CNKSR1 POU2F2 ARHGEF25 FRMD4A ONECUT1 ANTXR2 WNT3 SGIP1 LRP2BP PI15 ALPK1 FGFR1 CFAP57 DAPP1 ZFAND4 GCH1 ZNF132 FRG1 PRDM8 PSD3 DAGLA C3AR1 ALDH3A2 SPRY1 SYTL1 FHDC1 PHLDA3 TMEM150C HOXC9 TBC1D9 AFF3 SNX19 SYNE1 SRC TNFSF13B ADGRG3 CAMK2D DNM3 TMEM150B SLC7A11 HSPA6 ST6GALNAC3 TLE1 HSD17B13 TNFRSF11A TRMT10A MND1 TMEM144 CILP2 TLCD1 TEC STRA6 HSPA4L PTPN14 MAML3 BACH2 RCOR2 USP53 SLC9B2 LMTK3 PICK1 PNMA6E APBA1 HSD17B6 ANXA5 CDK14 ADAMTS6 IPCEF1 STEAP1 LRRK2 GLIS1 CHI3L2 JUP ANKRD29 PPM1K SORT1 CABP1 RGL4 SPATA31H1 NFXL1 CLGN NBDY SEL1L3 BOC FAM241A KIRREL3 SYN3 HLA-DRA SUCNR1 PCDHB9 VCX3B WDFY3 RSPO3 JCAD BBS7 LRRC10B SCIMP ACTA1 EBF4 NRXN3 ATP2B2 FAT1 HK3 ZNF585B ADGRA3 SRL ADM2 ANO1 STAP1 RNASE3 TOX FLRT2 DMTN ALDH1A1 TCEA3 FHAD1 KLHL5 MTHFD2L GBP5 PCGF2 ZNF536 CBR4 GPR65 SERPINB10 TMEM154 RFX3 CES3 THBS4 TNNI3 HS3ST2 SCOC PCYT1B PRSS12 WWC2 DIP2C PLAC8 C8G ADARB2 MMADHC ROR2 LNP1 PLEKHA4 ZNF790 ANKRD50 FBN1 CDH22 NME8 CXCL8 SPTA1 CIB2 LOC102723475 WT1 TNFAIP6 SGMS2 MMP8 CHD7 MFAP3L TRIM71 CFAP69 RTN4RL1 IL1R1 OPRK1 MMP9
Column: 41467_2026_69526_MOESM7_ESM.xlsx-Sup_Figure_4D-Unnamed_1

Paper: PMC13018213
